Gene lists read by software from the paper's tables and supplementary files (Rummagene). Names were converted to human gene symbols, whatever the organism studied; row order is not kept.

Genes (6): ABCG2, GCKR, ADH1B, MEPE, SLC2A9, SLC22A11
Column: 13293_2022_461_MOESM1_ESM.docx-0-Gene
Caption: excluded participants with unavailable genetic data and data on the important covariates (n = 48,**1**)  Additional file 1: Figure S1. Flow chart of study participants. Figure S2. Association of glucosamine use and the risk of gout stratified by potential risk factors in males. Table S1. Single nucleotide polymorphisms used to build the genetic risk score for gout

Paper: PMC9524004
